Paper: PMC6461708 (part 1 of 2)
Source: Rummagene, which extracts columns of genes from supplementary tables. Genes are given as human symbols even where the study used another organism, and not in the table's order.

Column: 41467_2019_9553_MOESM7_ESM.xlsx-Database_list-Unnamed_1
Caption: steady state and in response to DHPG treatment. b Pie charts of the top **5**  Supplementary Data 5
Genes (93): ADSL, AGAP1, AHI1, ALDH5A1, ANKRD11, APC, APP, AUTS2, CADM1, CADPS2, CHD7, COP1, CTTNBP2, CUL4B, DAPK1, DCUN1D1, DDX11, DHCR7, DIAPH3, DLX1, DLX2, EEF1A1, EIF4E, EN2, ESR1, FBXO33, FLT1, FMR1, G3BP1, G3BP2, GABRB3, GLO1, GNAS, GOLGB1, HNRNPH2, HOMER1, HUWE1, ITGA4, JMJD1C, KAT5, KDM5C, LAMB1, LRRC1, MAP1B, MARK1, MBD1, MBD3, MBD4, MBP, MCPH1, MECP2, MED12, MET, MTF1, NBEA, NF1, NHS, NIPBL, NRCAM, NRP2, NSD1, OPHN1, PAX6, PCDH9, PHF8, PITX1, PPP2CB, PRKCB, PSMD10, PTEN, RAB39B, RAI1, RB1CC1, REEP3, ROBO1, RPL10, RPS6KA2, RPS6KB1, SDC2, SH3KBP1, SLC6A8, SLC9A6, SUCLG2, TSC1, TSC2, TSN, TXNRD1, UBE2H, UBE3A, UBR1, UPF3B, VASH1, XPC

Column: 41467_2019_9553_MOESM7_ESM.xlsx-Database_list-Unnamed_2
Caption: steady state and in response to DHPG treatment. b Pie charts of the top **5**  Supplementary Data 5
Genes (79): ACACB, ADAM33, ANK2, ANO5, APH1A, ARID1B, ATP10D, ATP1B1, BCL11A, BLTP2, BRWD1, BTN1A1, CDC42BPB, CNOT3, COL25A1, CSDE1, CTTNBP2, CUBN, CUL3, DIP2A, DIP2C, DNAH5, DST, DYRK1A, EFCAB5, EPHB2, ETFB, FAM8A1, FAM91A1, FCRL6, GALNT18, ITGA5, KATNAL2, KDM6B, KIAA0232, KMT2C, KMT2E, KMT5B, LRP2, MED13L, MTHFS, MTMR12, NCKAP1, NFIA, NR3C2, NRXN1, PAX5, PCOLCE, PHF2, PLXNB1, POLRMT, PPM1D, PPP1R15B, PRPF39, RABGGTA, RAD21L1, RELN, RNF38, RO60, RPS6KA3, SCN2A, SCP2, SETD2, SLC25A39, SLC7A7, SPAST, SPATA13, ST3GAL6, SUCLA2, SVIL, TBC1D23, TCF3, TRIM17, TRPM5, TSPAN17, TUBGCP4, USP15, VCP, WDFY3

Column: 41467_2019_9553_MOESM7_ESM.xlsx-Database_list-Unnamed_3
Caption: steady state and in response to DHPG treatment. b Pie charts of the top **5**  Supplementary Data 5
Genes (158): A2M, ABCA2, ABI2, ACACB, ACTN4, ADCY5, AGO1, AK1, APAF1, ARID1B, ATP2B4, AXIN1, BAIAP2, BRD1, BRD4, BRSK2, CACNA1B, CACNA1D, CACNA1E, CACNA1S, CAD, CASK, CBX4, CDC42BPB, CDH5, CHD3, CHD8, CHRNA7, CHRND, CIT, CLPB, CRKL, CTNNA3, CTNNB1, CUL3, CUL5, CYFIP1, DCC, DDB1, DDR2, DDX20, DHX9, DICER1, DLG1, DLG2, DLG4, DNMT3A, DST, DYRK1A, EGFR, EIF3G, EIF4A1, EIF4G1, ELP1, EP400, EPHA1, EPHB2, FANCA, FLNA, GABRB3, GNAS, GRIN2B, GRK5, GRM5, GRM7, GTF3C1, HDAC9, HNRNPF, HNRNPUL1, HRH2, HTATIP2, IQGAP2, ITGB3, ITPR1, JUP, KCNC1, KIF18A, L3MBTL1, LIMK1, LLGL1, LRP1, LRP2, MADD, MAPK13, MAPK3, MAPT, MDM2, MSH6, MST1R, MYBBP1A, MYH10, MYH11, MYH9, MYO9B, NAV2, NCOR1, NF1, NLGN1, NLGN3, NOLC1, NRXN1, NUAK1, OPRL1, PDGFD, PFKM, PIK3R2, PMM2, POLQ, PPM1D, PRKCA, PRKG1, PSEN1, PTEN, PTK7, PTPRK, PTPRM, RIMS1, ROS1, RPS6KA3, RPS6KB2, RUVBL1, RYR1, SCN2A, SDHA, SF1, SFPQ, SHANK2, SMAD2, SMARCA2, SMC3, SNRK, SPTAN1, SRCAP, STK11, STK36, SUPT16H, SYNE1, SYNRG, TADA2A, TBL1XR1, TCF7L1, TLK2, TNKS, TRA2B, TRIO, TRPV5, TRRAP, TSC2, TSSK2, TTN, UBE3C, UIMC1, VCP, VPS4A, WDR4, WHR1, WNK2, ZMYND11

Column: 41467_2019_9553_MOESM7_ESM.xlsx-Database_list-Unnamed_4
Caption: steady state and in response to DHPG treatment. b Pie charts of the top **5**  Supplementary Data 5
Genes (485): ABAT, ACSL4, ADA, ADARB1, ADK, ADORA2A, ADRB2, ADSL, AFF2, AFF4, AGAP1, AGBL4, AGMO, AGTR2, AHI1, ALDH5A1, ALDH7A1, ALOX5AP, ANK3, ANKRD11, APBA2, APC, AR, ARHGAP11B, ARHGAP15, ARHGEF6, ARID1B, ARNT2, ARX, ASMT, ASS1, ASTN2, ATP10A, ATP13A4, ATP2B2, ATRNL1, ATRX, ATXN7, AUTS2, AVPR1A, BAIAP2, BCKDK, BCL2, BDNF, BICDL1, BLTP2, BRAF, BRCA2, BTAF1, C4B, CA6, CACNA1B, CACNA1C, CACNA1D, CACNA1E, CACNA1F, CACNA1G, CACNA1H, CADM1, CADPS2, CAMSAP2, CAMTA1, CASK, CBS, CD38, CD44, CD99L2, CDH10, CDH22, CDH8, CDH9, CDKL5, CEP290, CEP41, CHD7, CHD8, CHRNA4, CHRNA7, CHRNB2, CHST5, CIMAP1D, CLTCL1, CMIP, CNR1, CNTN3, CNTN4, CNTN5, CNTN6, CNTNAP2, CNTNAP3, CNTNAP5, COMT, COP1, CREBBP, CSNK1D, CTNNA3, CTTNBP2, CUL3, CXCR3, CYFIP1, CYP11B1, DAB1, DAPK1, DBH, DCTN5, DCUN1D1, DCX, DDC, DDX11, DDX53, DHCR7, DIAPH3, DIPK2A, DISC1, DLG4, DLGAP2, DLX1, DLX2, DLX6, DMD, DMPK, DNAH5, DNER, DPP10, DPP6, DPYD, DRD2, DRD3, DRD4, DUSP22, DYRK1A, EGR2, EHMT1, EIF4E, EML1, EN2, EP300, EP400, EPC2, EPHA6, EPHB2, EPHB6, ERBB4, ERG, ESR1, ESR2, ESRRB, EXT1, F13A1, FABP5, FABP7, FAT1, FBXO15, FBXO33, FBXO40, FEZF1, FEZF2, FGD1, FGFBP3, FHIT, FLT1, FMR1, FOLH1, FOXG1, FOXP1, FOXP2, FRK, FRMPD4, FTSJ1, GABRA4, GABRA5, GABRB1, GABRB3, GABRG3, GAD1, GALNT13, GALNT14, GAMT, GAN, GAP43, GAS2, GLO1, GLRA2, GNA14, GNAS, GNB1L, GOLM2, GPC6, GPR139, GPX1, GRIA3, GRID1, GRID2, GRIK2, GRIN2A, GRIN2B, GRIN3B, GRIP1, GRM5, GRM8, GRPR, GSE1, GSK3B, GSN, GSTM1, GTF2I, GUCY1A2, HDAC4, HEPACAM, HLA-A, HLA-DRB1, HMGN1, HNRNPH2, HOMER1, HOXA1, HOXB1, HRAS, HS3ST5, HSD11B1, HTR1B, HTR2A, HTR3A, HTR3C, HTR7, ICA1, IGF2, IL1R2, IL1RAPL1, IL1RAPL2, IMMP2L, INPP1, IQSEC2, ITGA4, ITGB3, ITGB7, JARID2, JMJD1C, KATNAL2, KCND2, KCNJ10, KCNMA1, KCTD13, KDM5C, KHDRBS2, KIAA1586, KIF5C, KLC2, KMT5B, KRAS, L1CAM, LAMA1, LAMB1, LAMC3, LMX1B, LRFN5, LRP1, LRP2, LRRC1, LRRC7, LZTS2, MACROD2, MAGED1, MAOA, MAP2, MAP2K1, MAPK1, MAPK3, MAPK8IP2, MARK1, MBD1, MBD3, MBD4, MBD5, MCC, MCPH1, MDGA2, MECP2, MED12, MEF2C, MEGF11, MET, METTL22, MID1, MKKS, MRTFB, MSN, MSR1, MTF1, MTHFR, MYO16, MYO1A, NBEA, NCKAP5L, NDP, NDUFA5, NF1, NFIA, NFIX, NHS, NIPA1, NIPA2, NIPBL, NLGN1, NLGN3, NLGN4X, NLGN4Y, NOS1AP, NOS2, NPAS2, NRCAM, NRP2, NRXN1, NRXN2, NRXN3, NSD1, NSMCE3, NTF3, NTF4, NTNG1, NTRK1, NTRK3, NXPH1, OCRL, OPHN1, OPRM1, OR1C1, OTX1, OXTR, PAFAH1B1, PAH, PARD3B, PCDH10, PCDH15, PCDH19, PCDH8, PCDH9, PCDHGA11, PDE1C, PDE4A, PDE4B, PDZD4, PECR, PER1, PEX7, PIK3CG, PINX1, PITX1, PLAUR, PLCB1, PLCD1, PLN, POGZ, POMGNT1, PON1, PPP1R1B, PPP1R3F, PQBP1, PRKCB, PRKN, PRKX, PRUNE2, PSD3, PSMD10, PTCHD1, PTEN, PTGS2, PTPN11, PTPRC, PTPRT, RAB11FIP5, RAB39B, RAI1, RAPGEF4, RASSF5, RB1CC1, RBFOX1, RBMS3, REEP3, RELN, RGS7, RHOXF1, RIMS3, RNF135, ROBO1, RORA, RPE65, RPGRIP1L, RPL10, RPP25, RPS6KA2, RPS6KA3, SATB2, SBF1, SCFD2, SCN1A, SCN2A, SCN8A, SDC2, SEMA5A, SERPINE1, SEZ6L2, SGSH, SH3KBP1, SHANK1, SHANK2, SHANK3, SLC16A3, SLC1A1, SLC22A15, SLC22A9, SLC25A12, SLC30A5, SLC38A10, SLC39A11, SLC4A10, SLC6A4, SLC6A8, SLC9A6, SLC9A9, SLCO1C1, SND1, SNRPN, SNTG2, SOX5, SPAST, ST7, ST8SIA2, STK39, STXBP1, SUCLG2, SYN1, SYNE1, SYNGAP1, SYT17, SYT3, TAF1C, TAF1L, TBC1D5, TBL1X, TBR1, TBX1, TDO2, TERB2, TGM3, TH, THRA, TLK2, TMLHE, TNIP2, TPH2, TPO, TRIO, TRIP12, TSC1, TSC2, TSN, TSPAN7, TSPOAP1, TTN, TUBA1A, TUBGCP5, TYR, UBE2H, UBE3A, UBE3B, UBL7, UBR7, UPF3B, UPP2, USP9Y, VASH1, VIP, VPS13B, WNK3, WNT2, XIRP1, XPC, XPO1, YEATS2, YTHDC2, YWHAE, ZBTB16, ZNF18, ZNF827, ZSWIM5

Column: 41467_2019_9553_MOESM7_ESM.xlsx-Database_list-Unnamed_5
Caption: steady state and in response to DHPG treatment. b Pie charts of the top **5**  Supplementary Data 5
Genes (112): ACSM3, ADIPOR2, AKAP19, ALDH3B2, ALDH7A1, ANK3, AP2B1, ARHGEF6, ARID1B, BAZ1B, BCAP29, BCAS3, BEND4, BLTP2, CABYR, CACNA1E, CACNA1F, CARF, CDC16, CDKL5, CFAP97D1, CHRNB1, CIC, CIMIP2C, CISD3, CIT, CLTCL1, CREBBP, CUL3, CYFIP1, DMD, DNAH5, DSPP, DYNAP, ERBB4, EXOC6, FBXO39, FFAR1, FKBP14, FOXN3, FRMPD4, FTSJ1, GAP43, GAS2, GPATCH8, GPR139, GRID1, GSN, HOXD10, HTR2A, IFT25, IFT56, IL16, ITGBL1, KCNV1, LAMA1, LRP2, LTA4H, MAOA, MDC1, MECP2, MED1, MED13L, MEGF11, MID2, MSLN, MTF1, MYBPC2, MYL3, MYO16, MYT1, NCKAP5L, NCOR1, NECAP2, ODAD4, OR2T10, OR9A4, PLCG2, PPP2R2D, PRKCSH, PRKRA, PROCA1, PRR19, RBFOX1, RC3H1, RIT1, RSPRY1, RTN3, SCN2A, SLC35B3, SLC9A4, SLX4, SMR3B, SPPL2B, SYNE1, SYNGAP1, TCAIM, TEK, TEX264, TIPARP, TMEM266, TMEM62, TYW3, UBE3B, URB1, ZC2HC1C, ZC3H18, ZCCHC18, ZCCHC7, ZFP62, ZNF589, ZNF827

Column: 41467_2019_9553_MOESM7_ESM.xlsx-Database_list-Unnamed_6
Caption: steady state and in response to DHPG treatment. b Pie charts of the top **5**  Supplementary Data 5
Genes (1063): A2M, AADACL2, ABAT, ABCA12, ABCA13, ABCA2, ABCC12, ABI3BP, ACLY, ACP2, ADA, ADA2, ADAM22, ADAM33, ADARB1, ADCY5, ADGRG5, ADGRL1, ADGRV1, ADK, ADNP, ADORA2A, ADRB2, ADSL, AFF2, AFF4, AGAP1, AGBL4, AGK, AGMO, AGO1, AGTR2, AHI1, AHNAK2, AK5, ALDH5A1, ALDH7A1, ALOX12B, ALOX5AP, AMY2B, ANK3, ANKRD11, ANKRD12, ANKRD35, ANKS1A, ANTXR1, AOC3, AP1S2, AP3B2, APAF1, APBA2, APC, APH1A, APLF, APLNR, APOC3, AR, AREL1, ARHGAP11B, ARHGAP15, ARHGAP24, ARHGAP45, ARHGEF10L, ARHGEF6, ARID1B, ARMC9, ARNT, ARNT2, ARX, ASAH2, ASB1, ASMT, ASS1, ASTN1, ASTN2, ATP10A, ATP2B2, ATP2B4, ATRNL1, ATRX, ATXN7, AUTS2, AVPR1A, AXDND1, B3GALT6, BAIAP2, BCKDK, BCL2, BCORL1, BICDL1, BIN1, BLTP2, BMP1, BRAF, BRCA2, BRD1, BRSK2, BRWD1, BSPRY, BTAF1, BTD, BTN1A1, C10orf90, C15orf62, C2orf42, C3, C3orf38, C4B, CA6, CACHD1, CACNA1A, CACNA1B, CACNA1C, CACNA1D, CACNA1E, CACNA1F, CACNA1G, CACNA1H, CACNA2D2, CADM1, CADPS, CADPS2, CAMSAP2, CAMTA1, CAP2, CAPN10, CASK, CBS, CCAR2, CCDC14, CCDC18, CCDC90B, CCNJ, CD151, CD247, CD38, CD44, CD72, CD83, CD99L2, CDC42BPB, CDCA7L, CDH10, CDH18, CDH22, CDH5, CDH8, CDH9, CDHR5, CDKL5, CDON, CDX2, CELA1, CEP350, CEP41, CERS6, CFAP251, CHD1, CHD2, CHD3, CHD7, CHD8, CHRNA7, CHRND, CHST5, CIAO1, CIMAP1D, CISH, CLTC, CLTCL1, CMIP, CNOT1, CNOT3, CNOT4, CNR1, CNST, CNTN3, CNTN4, CNTN5, CNTN6, CNTNAP2, CNTNAP3, CNTNAP5, COL12A1, COL15A1, COL25A1, COP1, CPZ, CREBBP, CSDE1, CSMD1, CSNK1D, CST9, CTNNA3, CTNNB1, CTNND2, CTTNBP2, CUBN, CUL3, CUL5, CXCR3, CYFIP1, CYP11B1, CYP1A2, CYP20A1, CYP4F3, CYTH4, DAB1, DAB2, DAG1, DAPK1, DBNL, DBR1, DCAF4, DCTN5, DCUN1D1, DCX, DDC, DDI2, DDR2, DDX11, DDX20, DDX53, DENND10, DENND5A, DENR, DEPDC7, DET1, DGCR8, DHCR7, DIAPH3, DICER1, DIPK2A, DISC1, DLG4, DLGAP2, DLX1, DLX2, DLX6, DMD, DMPK, DNAH11, DNAH17, DNAH5, DNAH7, DNAH9, DNAJB9, DNAJC19, DNER, DNM1L, DNMT3A, DPP10, DPP3, DPP4, DPP6, DPYD, DRD2, DRD3, DUOXA1, DUS1L, DUSP15, DUSP22, DUSP3, DXO, DYNAP, DYRK1A, EBAG9, EFR3A, EGR2, EHD2, EHMT1, EIF3G, EIF4E, EIF4EBP2, EIF4G1, ELK1, ELL, EMC4, EML1, EN2, EP300, EP400, EPC2, EPHA6, EPHB2, EPHB6, ERBB4, ERG, ERV3-1, ESR1, ESR2, ESRRB, ESS2, ETFB, ETFBKMT, EWSR1, EXT1, F13A1, FABP5, FABP7, FAF2, FAM135B, FAM8A1, FAT1, FBH1, FBLN7, FBXL5, FBXL6, FBXO10, FBXO15, FBXO33, FBXO40, FBXW9, FCRL6, FER, FEZF2, FGD1, FGD3, FGF22, FGFBP3, FGFR2, FHIT, FLT1, FMR1, FN1, FNIP1, FOLH1, FOXG1, FOXP1, FOXP2, FREM3, FRK, FRMPD4, FRYL, FTSJ1, GABRA3, GABRA4, GABRA5, GABRB1, GABRB3, GABRG1, GABRQ, GAD1, GAK, GALC, GALNT13, GALNT14, GALNT9, GAMT, GAN, GAP43, GAS2, GATA3, GBP6, GJA10, GLDC, GLMN, GLO1, GLRA2, GMFG, GNA11, GNA14, GNAS, GNB1L, GNL3L, GNRHR, GOLGA3, GOLM2, GON4L, GPC6, GPHRA, GPR139, GPR146, GPRIN3, GPS1, GPX1, GPX8, GREB1L, GRIA3, GRID1, GRID2, GRIK2, GRIK5, GRIN2A, GRIN2B, GRIN3B, GRIP1, GRM5, GRM7, GRM8, GRPR, GSAP, GSE1, GSK3B, GSN, GSTM1, GTF2I, GTF2IRD1, GUCY1A2, GUCY2D, H2AC8, H2AZ2, HCFC1, HDAC4, HDAC6, HDGFL2, HDLBP, HEPACAM, HERC2, HIGD2A, HLA-A, HLA-DRB1, HLTF, HMGN1, HNRNPF, HNRNPH2, HOMER1, HOXA1, HOXB1, HRAS, HS3ST5, HSD11B1, HSPB2, HTATIP2, HTR1B, HTR2A, HTR3A, HTR3C, HTR7, HUWE1, ICA1, IGF2, IKBIP, IL1R2, IL1RAPL1, IL1RAPL2, IL20RB, IMMP2L, INCENP, INMT, INPP1, INPP5B, INTU, IQCE, IQGAP2, IQGAP3, IQSEC2, IRF2BPL, ISLR2, ITGA11, ITGA2, ITGA4, ITGA5, ITGB2, ITGB3, ITGB7, ITSN2, JARID2, JCAD, JMJD1C, KALRN, KANK1, KANSL2, KATNAL2, KATNIP, KCND2, KCNJ10, KCNMA1, KCNS1, KCNT1, KCTD13, KDM5C, KHDRBS2, KIAA0319, KIAA1549, KIAA1586, KIF5C, KIRREL3, KLC2, KLHL3, KMT2A, KMT2C, KMT5B, KRABD3, KRAS, KRT80, KRTAP9-3, L1CAM, L1TD1, L2HGDH, L3MBTL1, LAMA1, LAMB1, LAMB2, LAMC3, LAMP2, LCN10, LGR4, LIPE, LLGL1, LMX1B, LRFN5, LRP1, LRP2, LRPPRC, LRRC1, LRRC7, LRRC8B, LRRIQ1, LRRK1, LTBP1, LTN1, LY6G6F, LZTS2, MACC1, MACROD2, MADD, MAGED1, MANSC1, MAOA, MAP2, MAP4, MAPK1, MAPK3, MAPK8IP2, MARK1, MARK2, MBD1, MBD3, MBD4, MBD5, MBD6, MCAM, MCC, MCM2, MCPH1, MDGA2, MDH1B, MDM2, MDN1, MECP2, MED12, MEF2C, MEGF11, MET, METTL14, MICAL2, MID1, MINDY2, MKI67, MKKS, MMP8, MMRN2, MOB4, MPDZ, MPHOSPH8, MR1, MRTFB, MSANTD3, MSH6, MSN, MSR1, MST1R, MTCL3, MTF1, MTHFR, MTMR12, MTMR2, MTMR9, MTX2, MUC16, MUC4, MYB, MYBBP1A, MYCBP2, MYH10, MYH9, MYO16, MYO1A, MYO5B, MYO7A, MYO7B, MYOF, MYOM2, NAA40, NAB2, NACA, NAPRT, NAV2, NAXD, NBEA, NBEAL1, NCAPD2, NCKAP5L, NDP, NDST4, NDUFA5, NDUFV3, NEFL, NEGR1, NELL1, NEXMIF, NF1, NFASC, NFIA, NFIX, NHS, NIPA1, NIPA2, NIPBL, NISCH, NLGN1, NLGN3, NLGN4X, NLGN4Y, NLRP11, NLRX1, NOLC1, NOS1AP, NOS2, NOTCH3, NPAS2, NPFFR2, NPHP1, NR2F1, NR4A2, NR5A2, NRCAM, NRP2, NRXN1, NRXN2, NRXN3, NSD1, NSMCE3, NSUN7, NTNG1, NTRK1, NTRK3, NUP133, NUP98, NXPH1, OBSL1, OCRL, OPHN1, OPLAH, OPRL1, OPRM1, OR10Z1, OR11L1, OR1C1, OR2D2, OR5AC2, OR6N2, OR8H1, OSER1, OTC, OTX1, OXTR, PACS2, PAEP, PAFAH1B1, PAH, PAK5, PAPPA2, PAQR4, PARD3B, PBRM1, PCDH10, PCDH15, PCDH19, PCDH8, PCDH9, PCDHA1, PCDHA10, PCDHA11, PCDHA12, PCDHA13, PCDHA2, PCDHA3, PCDHA4, PCDHA5, PCDHA6, PCDHA7, PCDHA8, PCDHA9, PCDHAC1, PCDHAC2, PCDHB16, PCDHB4, PCDHGA11, PCNX1, PDCD1, PDE1C, PDE4A, PDE4B, PDE9A, PDIA6, PDZD4, PECR, PER1, PEX7, PGAP6, PGD, PHF19, PHF3, PHF6, PHF8, PIAS1, PIK3CG, PINX1, PIP5K1B, PITPNM3, PITX1, PIWIL4, PKD1L3, PKNOX1, PLAUR, PLCB1, PLCD1, PLCD4, PLEC, PLEKHA8, PLN, PLOD3, PLXDC1, PLXNB1, PNPLA7, POGZ, POLQ, POLR2A, POLR2M, POLRMT, POMGNT1, POMT1, PON1, POPDC2, PPM1D, PPP1R15B, PPP1R18, PPP1R1B, PPP1R3F, PPP2R1B, PQBP1, PRCP, PRKAG2, PRKCA, PRKCB, PRKD1, PRKN, PRPF39, PRSS12, PRSS38, PRUNE2, PSD3, PSEN1, PSMD10, PSMG4, PTCHD1, PTEN, PTGES, PTGR1, PTGS2, PTK7, PTPN11, PTPRC, PTPRK, PTPRT, PWWP2A, RAB11FIP5, RAB2A, RAB39B, RAI1, RAPGEF4, RASSF5, RB1CC1, RBFOX1, RBMS3, REEP3, RELN, REST, RFX2, RFX8, RGMA, RGS22, RGS7, RHOXF1, RIC1, RIMS2, RIMS3, RNF123, RNF135, RNF182, RNF38, RNF8, ROBO1, ROCK1, RORA, ROS1, RPE65, RPGRIP1L, RPL10, RPP25, RPRD1A, RPS6KA2, RPS6KA3, RTF1, RTN4RL1, RUVBL1, RYR1, SAFB, SATB2, SBF1, SCARB2, SCFD2, SCHIP1, SCN1A, SCN2A, SCN7A, SCN8A, SCP2, SCRIB, SCYL1, SDC2, SDK1, SEC22C, SEL1L, SEMA4G, SEMA5A, SERPINE1, SESN2, SETBP1, SETD2, SETD5, SETDB1, SETDB2, SEZ6L2, SFPQ, SGSH, SGSM3, SH2D3C, SH3KBP1, SHANK1, SHANK2, SHANK3, SLC16A3, SLC16A7, SLC17A3, SLC17A6, SLC1A1, SLC1A2, SLC22A15, SLC22A9, SLC25A12, SLC25A14, SLC25A24, SLC25A27, SLC26A5, SLC30A5, SLC34A3, SLC38A10, SLC39A11, SLC39A5, SLC40A1, SLC4A10, SLC6A1, SLC6A13, SLC6A3, SLC6A4, SLC6A8, SLC7A7, SLC8A3, SLC9A1, SLC9A6, SLC9A9, SLCO1C1, SLFN5, SMARCC1, SMARCC2, SMC1A, SMC3, SMCHD1, SNAPC5, SND1, SNRK, SNRPN, SNTG1, SNTG2, SNX19, SORCS1, SOX5, SP7, SPAG17, SPAST, SPATA31F1, SPATA6L, SPMIP8, SPP2, SPRR2D, SRBD1, SRGAP1, SRGAP3, SRPK2, SRPRA, SRRM2, ST3GAL3, ST3GAL6, ST7, ST8SIA2, STARD9, STAT2, STIL, STK3, STK36, STK39, STXBP1, STXBP3, SUCLA2, SUCLG2, SUPT16H, SV2B, SVIL, SYN1, SYNE1, SYNE2, SYNGAP1, SYNRG, SYT17, SYT3, TAF1C, TAF1L, TAS2R10, TAS2R3, TATDN2, TBC1D5, TBL1X, TBL1XR1, TBR1, TBX1, TBX18, TBX4, TCERG1L, TCF3, TCF4, TCF7L1, TDO2, TDRD5, TECTA, TERB2, TET1, TGM3, TH, THRA, TIPIN, TJP3, TLCD4, TLK2, TMC4, TMEM231, TMLHE, TMPRSS2, TNIP2, TNKS, TOMM20, TOP1, TOPORS, TPH2, TPK1, TPO, TPPP, TRAF7, TRAPPC14, TRAPPC8, TREH, TRIO, TRIP12, TROAP, TRPM5, TRPM7, TRRAP, TSC1, TSC2, TSN, TSNARE1, TSPAN17, TSPAN7, TSPOAP1, TSPYL5, TSR2, TTC28, TTC39A, TTF2, TTN, TUBA1A, TUBG1, TUBGCP5, TYR, UBE2H, UBE3A, UBE3B, UBE3C, UBL7, UBR3, UBR5, UBR7, UGGT1, UGT2B10, UIMC1, UNK, UPF1, UPF3B, USH2A, USP15, USP18, USP46, USP9Y, VASH1, VAV3, VKORC1L1, VPS13B, VPS39, VWCE, WDR4, WNK3, WNT2, WNT5A, XIRP1, XPC, XPO1, XPO5, YEATS2, YME1L1, YTHDC2, YWHAE, ZBED2, ZBED4, ZBTB16, ZBTB41, ZC3H12B, ZDHHC1, ZFC3H1, ZFP69, ZFYVE9, ZKSCAN5, ZMYM2, ZMYND8, ZNF107, ZNF155, ZNF18, ZNF213, ZNF292, ZNF311, ZNF335, ZNF407, ZNF420, ZNF451, ZNF638, ZNF644, ZNF674, ZNF676, ZNF81, ZNF813, ZNF827, ZSWIM5

Column: 41467_2019_9553_MOESM7_ESM.xlsx-Database_list-Unnamed_7
Caption: steady state and in response to DHPG treatment. b Pie charts of the top **5**  Supplementary Data 5
Genes (48): ABCA13, ABHD14A, ABI3BP, AGAP1, AP4M1, CDH9, CEP290, CLCN2, CNTN5, CPZ, CSMD1, DLGAP2, DNAH9, DYNC2I1, F13A1, FAT1, FBXO40, FRK, GRIN3B, HTR7, IQGAP2, ITSN2, JARID2, LLGL1, MYO1A, MYOM2, NRCAM, NRXN2, PLCD1, PPP1R18, PRICKLE1, PRSS38, PRUNE2, PTPRC, RELN, SLC8A3, SLIT3, SMARCC1, STXBP5, SYN1, SYNE1, SYNE2, TOPORS, TSPYL5, TTF2, UIMC1, VPS13B, WDR4

Column: 41467_2019_9553_MOESM7_ESM.xlsx-Database_list-Unnamed_8
Caption: steady state and in response to DHPG treatment. b Pie charts of the top **5**  Supplementary Data 5
Genes (66): AGAP1, AGRN, ALDOA, ANAPC1, ANKRD11, ANKRD17, APC, ARID1B, ARNT2, AUTS2, BIRC6, CABIN1, CACNA1G, CDKL5, CHN2, DAPK1, DLGAP2, DNAJC6, DOP1B, DSCAML1, GAS7, GRIN2A, HERC2, HIPK3, HIVEP3, IDS, KCNMA1, KLHL22, MAP2, MAZ, MPRIP, MYO16, NBEA, NF1, NLGN3, NPAS2, NRXN1, NRXN3, NTRK3, PCDH10, PCDH7, PCDH9, PEG3, PER1, PI4KA, PLCB1, PPARGC1A, PRKCB, PRKCE, PTEN, PTPRG, PTPRN2, PTPRT, RAPGEF4, RC3H1, RELN, SEZ6L2, SHANK2, SHANK3, SLC24A2, SLC8A2, SYNGAP1, TAOK2, TPPP, TSC2, TSPAN7

Column: 41467_2019_9553_MOESM7_ESM.xlsx-Database_list-Unnamed_9
Caption: steady state and in response to DHPG treatment. b Pie charts of the top **5**  Supplementary Data 5
Genes (22): ADNP, ANK2, ARID1B, ASXL3, BCL11A, CACNA2D3, CHD8, CTTNBP2, CUL3, DYRK1A, GABRB3, GRIN2B, KATNAL2, KMT2C, KMT5B, MIB1, POGZ, PTEN, RELN, SCN2A, SYNGAP1, TBR1

Column: 41467_2019_9553_MOESM7_ESM.xlsx-Database_list-Unnamed_10
Caption: steady state and in response to DHPG treatment. b Pie charts of the top **5**  Supplementary Data 5
Genes (6): C1S, CLN8, DNAJC1, ICA1, SLC7A11, TRAPPC12

Column: 41467_2019_9553_MOESM7_ESM.xlsx-Database_list-Unnamed_12
Caption: steady state and in response to DHPG treatment. b Pie charts of the top **5**  Supplementary Data 5
Genes (9): CDK16, CLCN4, CNKSR2, FRMPD4, KLHL15, LAS1L, RLIM, TAF1, USP27X

Column: 41467_2019_9553_MOESM7_ESM.xlsx-Database_list-Unnamed_13
Caption: steady state and in response to DHPG treatment. b Pie charts of the top **5**  Supplementary Data 5
Genes (59): ACACB, ANK2, ANO5, ATP10D, ATP1B1, BCL11A, CACNA2D3, CBX4, CSTF2T, CTTNBP2, DIP2A, DIP2C, DLL1, DST, DYRK1A, ECM2, EFCAB5, FAM91A1, FLG, GALNT18, GIMAP8, KDM6B, KIAA0232, KMT2E, KMT5B, LMTK3, LRP2, MED13L, MFRP, MTHFS, NCKAP1, NFIA, NR3C2, NRXN1, NUAK1, PAX5, PCDHA13, PCOLCE, PHF2, POGZ, RABGGTA, RAD21L1, RIMS1, RO60, SCUBE2, SLC25A39, SPATA13, TBC1D23, THSD7A, TM4SF19, TRIM17, TRIP12, TUBGCP4, UBN2, UNC80, VCP, WDFY3, ZFYVE26, ZMYND11

Column: 41467_2019_9553_MOESM7_ESM.xlsx-Database_list-Unnamed_14
Caption: steady state and in response to DHPG treatment. b Pie charts of the top **5**  Supplementary Data 5
Genes (28): AHI1, CACNA1C, CADPS2, CNTNAP2, CYFIP1, DHCR7, EN2, FMR1, GABRB3, GRIK2, MECP2, MET, NLGN3, NLGN4X, NRXN1, OXTR, PLAUR, PRKCB, PTEN, RBFOX1, RELN, SERPINE1, SHANK3, SLC25A12, SLC6A4, TSC1, TSC2, UBE3A

Column: 41467_2019_9553_MOESM7_ESM.xlsx-Database_list-Unnamed_15
Caption: steady state and in response to DHPG treatment. b Pie charts of the top **5**  Supplementary Data 5
Genes (109): ABCA10, ACTR3C, ADGRG4, AFF2, ARSF, ARSH, ATP13A5, BPIFA3, CC2D2A, CCL26, CFHR2, CIROZ, CLHC1, CLYBL, CT45A5, CXCR3, CYP2C18, DBF4B, DMD, DNAH14, DNAH7, DPP4, DRP2, DUSP21, EFCAB13, ENDOV, ERCC6L, FAAH2, FAM81B, FLG, FTHL17, FYB2, GAGE8, GARIN4, GBE1, GUCY2F, GYG2, HAP1, HAUS7, IFIH1, INTS8, ITIH6, KIAA1210, KIAA1755, KLHL34, KLK14, KRT31, KRT83, KRTAP4-8, LILRA3, LPA, LRRC69, MAGEC3, MAMLD1, MAP7D3, MCF2, MECP2, MICB, MMGT1, MTMR8, NEXMIF, NPC2, OAS3, OLFM4, OR10V1, OR1J1, OR4M2, OTOGL, PCDH11X, PGM1, PIR, PLAT, PRAMEF2, PRDX4, PTCHD3, PTH2R, PZP, RAD52, RNF128, RNF32, SATL1, SERPINA10, SLC17A9, SLC22A25, SLC25A43, SLC60A2, SPTBN5, SRPX2, SULT1C3, SYTL4, TEX13B, THSD7B, TMC3, TMLHE, UGT2A1, UNC13A, UNC93A, USP45, VSIG1, VSIG4, VWA3B, WDR17, ZIM3, ZNF157, ZNF75D, ZNF77, ZNF780B, ZNF883, ZSCAN29

Column: 41467_2019_9553_MOESM7_ESM.xlsx-Database_list-Unnamed_16
Caption: steady state and in response to DHPG treatment. b Pie charts of the top **5**  Supplementary Data 5
Genes (253): ABHD12, ACSM3, ACVR2B, ADGRA3, AFG1L, AKAP10, AKR1D1, ALDH1L1, ANKFN1, ANKMY2, ANKRD17, ANKRD37, ANKRD55, AP5Z1, APBA1, ARFGAP2, ARRB2, ASB15, ATG16L1, BCL2L13, BSCL2, C1orf141, C3AR1, C6, C8orf34, CABS1, CCDC138, CCDC60, CCN4, CD320, CDADC1, CEACAM16, CELSR1, CENPT, CFAP61, CFHR5, CH25H, CHCHD6, CHRD, CIAPIN1, CIART, CIDEB, CLDN17, CLEC14A, CLSTN2, CLUL1, COL28A1, COPS9, CRAT, CREB3L4, CSGALNACT1, CSN1S1, CSPG4, CYB5D2, CYB5R5, CYP11B2, CYTH3, DCAF13, DDI2, DECR2, DGKH, DKK1, DLL1, DNA2, DNAH8, DNASE1L3, DRC2, DSTYK, DUSP14, DYNAP, E4F1, EEPD1, EML5, ERAP1, ERICH1, ERMP1, ESRP1, EXOSC1, EXTL3, EYS, FAH, FANCE, FASTKD1, FBXL22, FBXO4, FCAR, FGB, FHIP2A, FPGS, FZD10, GABRA6, GALNT9, GARIN2, GCSAM, GFRA2, GK5, GLRA2, GOLM2, GPR101, GSTK1, H4C8, HAMP, HAS1, HLTF, HOXB2, HOXC8, HS3ST6, HYDIN, IFI16, IGFLR1, IMPACT, INTS8, IRF3, ITGB1BP1, ITGB6, KCND1, KCTD13, KIF3B, KRTAP23-1, KRTAP27-1, LAMC3, LAPTM4B, LMO4, LRRFIP2, LRRTM1, LYSET, LYVE1, MCAM, MED13L, MED14, METTL2A, MRPL38, MRTO4, MTERF4, MTRR, MUC6, MYO1C, N4BP3, NBPF3, NCAPG, NFASC, NMI, NOC2L, NPFF, NPLOC4, NRXN3, NSD1, NUBP1, NUP37, NYNRIN, OARD1, OBP2A, OR13H1, P2RY13, PAWR, PAX5, PCDH7, PCDHA6, PCDHB12, PCDHB5, PCDHGA6, PDIA2, PDZRN4, PF4V1, PIGA, PIP4K2C, PLCB3, PNMA5, POLR1D, PPL, PPP1R35, PQBP1, PRAM1, PRKD2, PRPSAP1, PRR12, PSD4, PTGR3, PZP, RAD50, RANBP6, RCOR2, RGS18, RGS5, RIMBP2, RIN2, ROM1, RP2, S1PR4, SACK1H, SCTR, SEMA5B, SF3B3, SH3GL1, SHISA5, SIDT2, SLC22A14, SLC24A3, SLC2A10, SLC2A12, SLC30A4, SLC39A2, SLC39A8, SLC8B1, SLFN11, SMARCA2, SNX27, SPATS1, SPG11, SPP1, STAP1, STK40, STON2, STPG4, TANGO6, TATDN1, TATDN3, TBCB, TEAD4, TMBIM1, TMEM132B, TMEM143, TMEM184B, TMEM87A, TNFRSF10A, TNFSF8, TOLLIP, TPTE, TRIM26, TRPM8, UBAC1, UBQLNL, UGGT1, UPK1B, USP24, USP26, USP31, VPS13B, VPS33A, VSTM2L, WNK3, ZDBF2, ZDHHC20, ZFAND1, ZMAT4, ZNF106, ZNF202, ZNF461, ZNF470, ZNF544, ZNF721, ZNF770, ZSCAN32
